Source: Rummagene, which extracts columns of genes from supplementary tables. Genes are given as human symbols even where the study used another organism, and not in the table's order.

Genes (47): CDKN2A, REG3A, OR2G6, BRINP3, ERICH3, MUC16, CDH10, ZNF804B, SI, TTN, CSMD1, ZIC1, NFE2L2, PTEN, USH2A, ZNF536, HCN1, ZNF208, ZNF676, CNTNAP5, COL11A1, ADAMTS12, LRP1B, TPTE, FAM135B, SPHKAP, OR5L2, OR4M2, LRFN5, COL22A1, CDH18, OR5D18, ZFHX4, OR2T4, SLITRK3, LRRC7, NAV3, RYR2, CDH12, MROH2B, OR4C6, CSMD3, PCDH11X, KEAP1, PIK3CA, PAPPA2, SPTA1
Column: NIHMS471461-supplement-3.xls-Table_S1-TP53
Caption: from 178 tumor-normal pairs of lung squamous cell carcinoma10, a total of 450 genes (**Supplementary Table S1**)

Genes (46): ZNF99, TRIM58, REG1B, TMEM132D, ZNF804A, CNGB3, TNR, OR5T1, KLHL1, REG1A, CPS1, FMN2, TGIF2LX, ADGRL4, OR6F1, ANKRD30A, ZNF479, GABRG1, OR2T33, OR11L1, PDYN, OR9G9, MYT1L, TRIM51, OR4M1, OR8H2, OR8J3, CNTNAP2, CRB1, PEG3, PCDH15, MYH2, LRRC4C, SCN1A, FSCB, PXDNL, ADGRB3, BCLAF1, XIRP2, OR51B2, FLG, POTEH, RP1, CDH8, OR4S2, CDH9
Column: NIHMS471461-supplement-3.xls-Table_S1-OR4A15
Caption: from 178 tumor-normal pairs of lung squamous cell carcinoma10, a total of 450 genes (**Supplementary Table S1**)

Genes (46): CLVS2, MAGEB2, ZBBX, SLC17A8, EYS, KIF2B, OR5M9, MAGEC1, USP29, FAM47A, SLCO1B1, CYP11B1, FSHR, PRR23B, GFRAL, OR1C1, OR5I1, NLRP13, REG3G, GABRB3, PKHD1L1, FAM47C, CALN1, CTNNA2, SLCO1C1, THSD7B, MDGA2, OR4C11, SALL3, OR4N4, OR14A16, RYR3, OR10G9, NLGN1, MMP16, DPPA4, NRXN1, GALNT13, ZNF91, PRIM2, PYHIN1, WDR17, OR5B12, LILRA2, OR2M2, DPP10
Column: NIHMS471461-supplement-3.xls-Table_S1-OR4N2
Caption: from 178 tumor-normal pairs of lung squamous cell carcinoma10, a total of 450 genes (**Supplementary Table S1**)

Genes (47): ASCL4, POTEG, EPB41L3, GABRA2, OR4D5, OR10AG1, SPANXN2, MUC4, TAS2R60, OR2M7, RGS7, OR10G8, NRK, OR4K1, LRRTM4, STON1-GTF2A1L, LRRK2, NLRP4, PCLO, FSTL5, DNAH11, BCHE, OR4C12, CFHR4, CNTNAP4, SLC8A1, OR2T3, FBXW7, ZNF80, OR5W2, OR2T1, GPC5, UNC5D, OR2G3, ADCY8, ADAMTS16, PIK3CG, PNLIPRP3, TRAT1, SLCO1B3, POTEA, GRXCR1, DCAF4L2, ESRRG, DCAF12L1, C6, OR5J2
Column: NIHMS471461-supplement-3.xls-Table_S1-RPL10L
Caption: from 178 tumor-normal pairs of lung squamous cell carcinoma10, a total of 450 genes (**Supplementary Table S1**)

Genes (46): ADAM2, CBLN4, ADGRL3, SGCD, PNLIP, OR4C13, MAGEB4, MYH8, FCAR, OR5F1, MAGEB18, OR2B11, OR2T8, IL7R, CCDC141, KCNJ3, EPHA6, LRP2, OR4P4, MTNR1B, OR5K1, CFAP61, MAGEA6, SLC13A1, TSHZ3, ACSM2B, GLYATL1, ADCY2, TYR, OR2T34, F13B, OR5L1, TEX13A, OR5H14, CUBN, OR8H1, OR4K5, VN1R5, CCDC39, SCN7A, OR2T12, ADAMTS20, KCNN2, OR2L8, SPANXN1, RUNX1T1
Column: NIHMS471461-supplement-3.xls-Table_S1-TNN
Caption: from 178 tumor-normal pairs of lung squamous cell carcinoma10, a total of 450 genes (**Supplementary Table S1**)

Genes (45): BRINP2, OR10A4, HLA-A, ZFP42, PRB1, OR6K3, OR5D16, TBX18, CLSTN2, MYF5, LRRTM1, PSG6, GP2, OR5T3, OR52J3, FTMT, UNC13C, NDN, ZSCAN5B, OR5AC2, TRPA1, RHAG, MS4A14, EPHB1, HEPH, OR14C36, TRDN, TECRL, GRM3, TRHDE, HDAC9, PKHD1, TAF1L, NPAP1, APOBEC1, OR4Q3, ADAM18, PRDM9, ASB5, DNAH5, FLRT2, OR2M3, OR10Q1, CTNND2, DACH2
Column: NIHMS471461-supplement-3.xls-Table_S1-RTN1
Caption: from 178 tumor-normal pairs of lung squamous cell carcinoma10, a total of 450 genes (**Supplementary Table S1**)

Genes (47): COX7B2, CNTN5, OR2T2, NCAM2, ZNF534, DSTN, ALPK2, PCDHB10, OR8I2, BEND4, CLEC3A, SERPINA4, POTEE, OR2AK2, RSRC1, KDR, OR4C16, PREX2, TKTL2, ZNF257, NEUROD6, C8orf34, CUL3, CLEC4C, CCDC85A, RIMS2, CD5L, ABCD2, OR8B2, OR5H6, ZNF665, SPAG11A, PDE1C, PDILT, PSG2, OR4A16, CALCR, GUCY1A2, OR5D14, GABRG3, OR6N1, GRID2, RELN, PCDH10, MS4A6E, LEPROT, OR52E6
Column: NIHMS471461-supplement-3.xls-Table_S1-THSD7A
Caption: from 178 tumor-normal pairs of lung squamous cell carcinoma10, a total of 450 genes (**Supplementary Table S1**)

Genes (47): TBX22, MAGEC3, DCUN1D1, ANKS1B, CCDC170, RB1, ASTN1, OR4D11, OR5M11, COL19A1, NSD3, OR2T11, OR2L2, GBA3, UBE2NL, BMP5, MYH1, OR52E2, MYH4, FYB1, HRNR, CLRN2, PPDPFL, OR51S1, KCND2, UGT2B4, GPR174, PPFIA2, OR51L1, OR56A4, OR9A2, GRM8, OLFM3, THEMIS, OR2A5, OR6M1, NDST4, CCT8L2, RSPO2, NOTCH1, HSPB8, FBXO22, PDHA2, PTPRT, ZC4H2, FTHL17, TDRD5
Column: NIHMS471461-supplement-3.xls-Table_S1-RNF144A
Caption: from 178 tumor-normal pairs of lung squamous cell carcinoma10, a total of 450 genes (**Supplementary Table S1**)

Genes (45): PRKN, OR4C3, OR1J4, OR5AS1, GAP43, SHISAL2A, EPHA5, GRIN2A, CADPS2, APBA2, ATP10A, OR56A1, OR4C46, OR2B3, CSF2RA, OR4K15, INTS1, SPATS1, OR52A5, DPPA2, GLUD2, MCOLN3, OR8J1, PLCH1, PTCHD4, ASB17, PPP1R3A, OR6K2, SLITRK5, GREM2, CYP1A1, OR2T6, OR4F6, COLEC12, OR5B2, CD163, NUCB2, UGT3A2, OR4D2, PRSS23, TPTE2, OR8H3, OR8K3, OR8A1, NTM
Column: NIHMS471461-supplement-3.xls-Table_S1-ZNF33A
Caption: from 178 tumor-normal pairs of lung squamous cell carcinoma10, a total of 450 genes (**Supplementary Table S1**)

Genes (17): AMER3, HAO1, IFI44L, ST8SIA6, CD209, MNDA, CPXCR1, ZNF230, TTPA, SPATA31E1, GRM5, CPZ, PHACTR3, SYCP1, FAT1, OR51I1, ABCB1
Column: NIHMS471461-supplement-3.xls-Table_S1-OR8B4
Caption: from 178 tumor-normal pairs of lung squamous cell carcinoma10, a total of 450 genes (**Supplementary Table S1**)

Genes (38): OR2G6, GBA3, RYR3, OR4C6, NOTCH1, PCLO, OR2T4, TP53, FLG, HLA-A, COL11A1, RYR2, EDNRB, MUC16, KEAP1, OR5L2, MUC17, TPTE, RASA1, PIK3CA, MUC4, OR10G9, CSMD3, CSMD1, CUL3, PSG2, RB1, GPR174, CDKN2A, OR2T33, FBXW7, TTN, NFE2L2, OR4M2, ASCL4, MUC5B, PTEN, SP4
Column: NIHMS471461-supplement-3.xls-Table_S7a-Unnamed_1; NIHMS471461-supplement-3.xls-Table_S7b-Unnamed_1
Caption: from 178 tumor-normal pairs of lung squamous cell carcinoma10, a total of 450 genes (**Supplementary Table S1**)

Paper: PMC3919509
